Paper: PMC12116966
Gene lists read by software from the paper's tables and supplementary files (Rummagene). Names were converted to human gene symbols, whatever the organism studied; row order is not kept.

Column: 13619_2025_241_MOESM2_ESM.xlsx-Antibody-List_of_antibodies_used_in_the_paper
Genes (6): METTL3 NANOG POU5F1 YTHDF1 YTHDF2 YTHDF3
